Gene lists read by software from the paper's tables and supplementary files (Rummagene). Names were converted to human gene symbols, whatever the organism studied; row order is not kept.

Genes (27): ARX BPTF CLIP2 CTLA4 DLK1 DLST GDNF GPC4 HDAC8 ID2 IL2RA NOTCH3 PSEN1 PTK2B RASA1 RASGRP1 RERE ROBO1 SATB2 SIRT1 SOD1 SOS2 SOX10 WNT1 YAP1 YY1 ZMIZ1
Column: btae257_supplementary_data.pdf-0-ACTG1

Genes (27): BMPR1B CD3E COL1A2 DACT1 DVL3 DYRK1A ERCC5 FBXW11 GAB1 GAB2 GATA6 GTF2IRD1 HLA-DRB1 IHH IL6R PPP2CA PUF60 RAD51C RPS6KA3 SALL1 SLC25A11 SNAI2 TBL2 TMEM127 TNFRSF1A YES1 ZAP70
Column: btae257_supplementary_data.pdf-0-PAK3

Genes (26): ACTL6A ACTL6B BUB1 CYP11B1 FOXP3 GDF5 GLI2 HBEGF HNF4A IL2RG IRS2 KIF1A MAPT NFATC1 NOD2 NRIP1 POLR3A RARB RBBP8 SIN3A SMARCA2 SP1 SRY STXBP1 TBC1D24 VCP
Column: btae257_supplementary_data.pdf-0-KLLN

Genes (22): BAZ1B CASP10 CDH23 DPF2 DVL1 FBN1 FIG4 ITGB3 LRP5 MDH2 MLH3 NIPBL NOG PDPK1 PTPN22 RPS27A TGFB2 TGFB3 TREX1 UBA52 UBB ZMPSTE24
Column: btae257_supplementary_data.pdf-1-gene_symbol

Genes (22): ARX BMPR1B CD3E CLIP2 COL1A2 CYP11B1 DVL3 ERCC5 FBXW11 GAB1 GBA1 GDF5 GPC4 HLA-DRB1 IHH KIF1A PAK3 POLR3A STXBP1 TBL2 TNFRSF1A XRCC4
Column: btae257_supplementary_data.pdf-1-gene_symbol_1

Genes (22): ANKRD33B ARID1A ATP2A2 BASP1 BMAL2 CFLAR CPLANE1 EXOC6B FGF10 KHDC1 L3MBTL4 MAPRE1 MYO10 NACC1 NUP155 ROPN1L SDF4 SLC1A3 SLC30A9 SPEF2 STK24 VPS26C
Column: btae257_supplementary_data.pdf-9-CLSPN

Genes (6): DVL1 FBN1 ITGB3 LRP5 PDPK1 UBA52
Column: btae257_supplementary_data.pdf-10-DVL1

Genes (32): ACAP3 ALKBH5 ARMC6 CACNA1C CCNF CD2AP COX14 EIF3B EMSY FBXO7 GRB7 ITPA KDM4B KXD1 LEO1 MOGAT2 MYL4 MYO5A NOX4 NSD2 OPTN PLCH2 PPFIA1 PRSS21 PYGO1 RBFOX1 TEX9 THSD4 TLCD2 UBALD1 URI1 UTP18
Column: btae257_supplementary_data.pdf-10-CCNL2

Genes (31): ALKBH5 ATG16L2 CASQ2 CHD6 CHRM1 CLPB CSKMT DLG2 DRAP1 EMSY FGL2 FRMD8 HSCB MADD MRPL21 MRPL48 NOX4 PAWR POLA2 POR PPFIA1 RANGRF SLC22A6 SMAD3 SRPK2 STYXL1 UVRAG VPS26B VPS37C ZNF317 ZNF507
Column: btae257_supplementary_data.pdf-11-C11orf80

Genes (5): BAZ1B CDH23 DPF2 FIG4 RPS27A
Column: btae257_supplementary_data.pdf-12-DPF2

Genes (23): AHNAK AMD1 ASCC1 BCL7B BTRC CDC42EP2 CFL1 CHST3 EMSY HS3ST5 LTBP1 MCU MLXIPL MS4A4A NSD1 POMZP3 PPP1R10 PPP1R14C SEC63 TYW1B WASF1 ZNF292 ZP3
Column: btae257_supplementary_data.pdf-12-FRMD8

Genes (11): ARX BAZ1B BMPR1B CLIP2 GBA1 GPC4 IHH PAK3 TBL2 TNFRSF1A XRCC4
Column: btae257_supplementary_data.pdf-13-BAZ1B

Genes (28): BCL7B CHD4 COL4A5 DDAH1 EDEM3 ETV1 GPC3 GTF2I GTF2IRD1 KMT2C MCC MTMR3 MUC1 NHEJ1 NSUN4 NSUN5 OTUB1 PCBP2 PDLIM5 PIGU POGZ RASA1 RORB S100A13 SCNN1A SCO1 SH2D1A STAG2
Column: btae257_supplementary_data.pdf-13-MLXIPL

Genes (7): COL1A2 DVL3 FBXW11 GAB1 GDF5 KIF1A POLR3A
Column: btae257_supplementary_data.pdf-14-FBXW11

Genes (32): CD63 CPOX CUEDC2 DDR2 DLG5 ECE2 FAM13A FSTL1 GALNT7 HSPA8 ITM2C KCNIP1 LMAN2 MAB21L4 NAPSA NUP210L P4HB PEG10 POSTN PPP2R2C RBM11 RFX6 SASH1 SERPINE1 SHC1 TP53BP2 TRIP12 TTC33 TTC6 UQCC1 VPS8 WNT2
Column: btae257_supplementary_data.pdf-14-UBTD2

Paper: PMC11211849
